Paper: PMC4988759
Gene lists read by software from the paper's tables and supplementary files (Rummagene). Names were converted to human gene symbols, whatever the organism studied; row order is not kept.

Column: pone.0159182.s008.docx-0-ID; pone.0159182.s008.docx-0-ID_1; pone.0159182.s007.docx-0-ID; pone.0159182.s007.docx-0-ID_1
Caption: between classes is larger than the threshold (Default value is 1.2, please see the **S1 File**)  Supplementary Note.A file describing how optimal threshold value ‘D’ was defined and evaluated for LPEseq.(DOCX)  Click here for additional data file
Genes (14): CCL22, CXCL9, EEF1A2, EIF1AY, FOXG1, GPC4, IFI27, NLRP2, PNPLA4, RPS4Y1, SEZ6L2, SULF1, TMSB4Y, UTY
